Paper: PMC5833539
Gene lists read by software from the paper's tables and supplementary files (Rummagene). Names were converted to human gene symbols, whatever the organism studied; row order is not kept.

Column: 41419_2017_132_MOESM1_ESM.docx-0-Gene_ID; 41419_2017_132_MOESM1_ESM.docx-0-Associated_Gene_Name
Caption: data also identified an upregulation of ACTG1 (encoding the protein γ-actin) in HGC-27R (Table **S1**)  Table S1
Genes (5): ACTG1, CLDN12, COL1A1, SPARC, VIM
